Paper: PMC8197085
Source: Rummagene, which extracts columns of genes from supplementary tables. Genes are given as human symbols even where the study used another organism, and not in the table's order.

Column: ijms-22-05493.nxml--Target_Gene
Caption: Antibodies against NFATc1 and actin were purchased from Santa Cruz Biotechnology (CA, USA). Primers (**Table 1**)  Primer sequences used in this studyTRAPNFATc1DC-STAMPCTSKALPRunx2OCNOPNGAPDH
Genes (5): BGLAP, CTSK, GAPDH, SPP1, TRAP
